Paper: PMC2592268
Source: Rummagene, which extracts columns of genes from supplementary tables. Genes are given as human symbols even where the study used another organism, and not in the table's order.

Column: ehp-116-1487.nxml--Unnamed_0
Genes (10): ATF6B, CCL19, CDKN2B, FCGBP, GPX1, RCN1, SON, TNFSF10, USP20, XCR1
